Paper: PMC11170631
Source: Rummagene, which extracts columns of genes from supplementary tables. Genes are given as human symbols even where the study used another organism, and not in the table's order.

Column: NIHMS1988721-supplement-2.xlsx-Glycosite-log2-Gene_ID; NIHMS1988721-supplement-2.xlsx-intact_glycopeptides-log2-Gene_ID
Genes (270): ABCA7, ABCC5, ACKR3, ADA2, ADAM8, ADAM9, ALCAM, ANO6, APMAP, ASAH1, ASPG, ATF6, ATF6B, ATRN, BAZ1A, BCOR, BLNK, BPNT2, BST2, BTLA, C1RL, CBLN1, CCPG1, CD19, CD22, CD226, CD27, CD276, CD28, CD320, CD36, CD37, CD47, CD48, CD53, CD58, CD59, CD63, CD69, CD70, CD79A, CD79B, CD80, CD82, CD83, CDC42EP3, CDV3, CENPC, CENPI, CERS2, CHPF2, CLDN1, CLN5, CNBP, CNNM2, CNNM4, COCH, CPXM1, CR2, CRIPT, CRTC2, CSF1, CUL7, DIDO1, DPP7, DSC2, DSG2, DVL3, ECE1, EDEM1, EDEM2, EDEM3, EFNA4, EFNA5, ELFN1, EMC1, ENPP4, EOGT, EPHA3, ERAP2, ERI2, ERO1A, ERO1B, ERP29, FABP9, FAF2, FBN1, FBXL4, FCER2, FGFR1, FLNA, FRRS1, FRYL, FSCN1, GAA, GGH, GGT1, GHR, GINM1, GNB1, GNPTAB, GNS, GOLM1, GOLM2, GPBP1, GRM8, HEG1, HEXA, HGSNAT, HIC2, HLA-DOB, HLA-DPA1, HLA-DPB1, HYOU1, ICAM1, ICAM2, ICAM3, ICOSLG, IGF1R, IGF2R, IKBIP, IL1R2, IL2RG, INHBE, INSR, ITPR1, JAM2, JCHAIN, JMJD8, KHK, LAMC1, LAMP1, LAMP2, LAT2, LDLR, LIPH, LMBRD1, LMF2, LOXL3, LRFN5, LRIG2, LRP10, LRP8, LSAMP, LUZP2, LY75, MANBA, MAP4, MARK3, MDGA2, MEGF8, MEIOB, MFAP1, MMP9, MPZL1, MUC15, NAPSA, NCEH1, NCLN, NCOA5, NEMP1, NOMO3, NOP56, NPTN, NRCAM, NRG2, NRIP1, OS9, OSTM1, P2RX4, P2RY10, P3H1, P4HA1, P4HTM, PCLAF, PDIA3, PECAM1, PHF3, PIGB, PIGN, PIGS, PIGT, PLD3, PLOD1, PLOD2, PLOD3, PLRG1, PLTP, POFUT4, PON2, PPIB, PPIF, PPM1L, PPP1R12A, PPT1, PSD3, PTCH2, PTPRC, PTPRJ, QSOX1, RAB32, RCC2, RNF13, ROBO1, RRP1B, RTP4, RYK, S1PR1, S1PR4, SCAP, SCEL, SELENOK, SELL, SERPINB2, SGCB, SGCE, SIAE, SIDT2, SIL1, SLC26A3, SLC44A2, SLC44A5, SRC, STIM1, STS, STT3A, STT3B, SUCO, SUMF2, SUN1, SUN2, SUSD3, SYPL1, TBL2, TENM3, TFPI, TFRC, TGFB1, THY1, TIE1, TIMP1, TLR10, TLR3, TLR7, TLR9, TM2D1, TM2D3, TMTC3, TMTC4, TMUB1, TMX3, TOR1A, TOR1B, TOR2A, TOR3A, TOR4A, TPTE2, TRAM1, TRAM2, TSTD2, TTC17, TTYH3, TWSG1, UBN1, UST, VMP1, WDHD1, WNT5A, WNT5B, ZNRF2

Column: NIHMS1988721-supplement-4.xlsx-Figure_6-Unnamed_1
Genes (345): A4GALT, A4GNT, ABO, ACER2, AGA, ALG1, ALG10, ALG10B, ALG11, ALG12, ALG13, ALG14, ALG2, ALG3, ALG5, ALG6, ALG8, ALG9, ARSA, ARSB, ARSD, ARSF, ARSL, ASAH1, ASAH2, B3GALNT1, B3GALNT2, B3GALT1, B3GALT2, B3GALT4, B3GALT5, B3GALT6, B3GAT1, B3GAT2, B3GAT3, B3GNT2, B3GNT3, B3GNT4, B3GNT5, B3GNT6, B3GNT7, B3GNT8, B3GNT9, B4GALNT1, B4GALNT2, B4GALNT3, B4GALNT4, B4GALT1, B4GALT2, B4GALT3, B4GALT4, B4GALT5, B4GALT6, B4GALT7, C1GALT1, C1GALT1C1, CHPF, CHPF2, CHST1, CHST10, CHST11, CHST12, CHST13, CHST14, CHST15, CHST2, CHST3, CHST4, CHST5, CHST6, CHST7, CHST8, CHST9, CHSY1, CMAS, COG1, COG2, COG3, COG4, COG5, COG6, COG7, COG8, CSGALNACT1, CSGALNACT2, CTBS, CTNS, CTSA, DAD1, DDOST, DPAGT1, DPM1, DPM2, DPM3, DSEL, EOGT, EXT1, EXT2, EXTL1, EXTL2, EXTL3, FPGT, FUCA1, FUT1, FUT2, FUT3, FUT4, FUT5, FUT6, FUT7, FUT8, FUT9, GAA, GAL3ST1, GAL3ST2, GAL3ST3, GAL3ST4, GALC, GALE, GALK1, GALK2, GALNS, GALNT1, GALNT10, GALNT11, GALNT12, GALNT13, GALNT14, GALNT15, GALNT16, GALNT17, GALNT18, GALNT2, GALNT3, GALNT4, GALNT5, GALNT6, GALNT7, GALNT8, GALNT9, GALT, GANAB, GBA1, GBGT1, GCNT1, GCNT2, GCNT3, GCNT4, GFPT1, GFPT2, GFUS, GLA, GLB1, GLCE, GM2A, GMDS, GMPPA, GMPPB, GNB1, GNE, GNPDA1, GNPNAT1, GNS, GPI, GUSB, HAS1, HAS2, HAS3, HEXA, HEXB, HK1, HK3, HPSE, HPSE2, HS2ST1, HS3ST1, HS3ST2, HS3ST3A1, HS3ST3B1, HS3ST4, HS3ST5, HS3ST6, HS6ST1, HS6ST2, HS6ST3, HYAL1, HYAL2, HYAL3, HYAL4, IDS, IDUA, KHK, LAMP1, LAMP2, LAMP3, LARGE1, LARGE2, LCT, LFNG, LIPA, MAN1A1, MAN1A2, MAN1B1, MAN1C1, MAN2A1, MAN2A2, MAN2B1, MANBA, MFNG, MGAT1, MGAT2, MGAT3, MGAT4A, MGAT4B, MGAT5, MGAT5B, MOGS, MPI, NAAA, NAGA, NAGK, NAGLU, NANS, NDST1, NDST2, NDST3, NDST4, NEU1, NEU2, NEU3, NEU4, NPL, OGA, OGT, PAPSS1, PAPSS2, PGM1, PIGA, PIGB, PIGC, PIGH, PIGM, PIGP, PIGQ, PMM1, PMM2, POFUT1, POFUT2, POFUT3, POFUT4, POGLUT1, POMGNT1, POMGNT2, POMT1, POMT2, PPBP, RACK1, RENBP, RFNG, RPN1, RPN2, SGSH, SLC17A5, SLC35A1, SLC35A2, SLC35A3, SLC35A4, SLC35A5, SLC35B1, SLC35B2, SLC35B3, SLC35B4, SLC35C1, SLC35D1, SLC35D2, SLC35D3, SLC35E1, SLC35E3, SLC35E4, SLC35F1, SLC35F2, SLC35F3, SLC35F4, SLC35F5, SLC35H1, SMPD1, ST3GAL1, ST3GAL2, ST3GAL3, ST3GAL4, ST3GAL5, ST3GAL6, ST6GAL1, ST6GAL2, ST6GALNAC1, ST6GALNAC2, ST6GALNAC3, ST6GALNAC4, ST6GALNAC5, ST6GALNAC6, ST8SIA1, ST8SIA2, ST8SIA3, ST8SIA4, ST8SIA5, ST8SIA6, STS, STT3A, STT3B, SULF1, SULF2, SULT1A2, SULT1A3, SULT1B1, SULT1C2, SULT1C3, SULT1C4, TPST1, TPST2, UAP1, UGCG, UGDH, UGGT1, UGGT2, UGP2, UGT1A1, UGT1A10, UGT1A3, UGT1A4, UGT1A5, UGT1A6, UGT1A7, UGT1A8, UGT1A9, UGT2A1, UGT2B10, UGT2B17, UGT2B28, UGT2B4, UGT8, UST, UXS1, XXYLT1, XYLT1, XYLT2

Column: NIHMS1988721-supplement-4.xlsx-Figure_S2-Unnamed_1
Genes (16): CD27, CD48, CD58, CD70, CD80, FAS, HLA-E, ICAM1, MICB, PVR, SLAMF6, SLAMF7, TNFRSF10A, TNFRSF10B, TNFRSF1A, TNFRSF1B
